Paper: PMC12464422
Source: Rummagene, which extracts columns of genes from supplementary tables. Genes are given as human symbols even where the study used another organism, and not in the table's order.

Column: Table1.xls-randomForest-Unnamed_1; Table1.xls-SVM-FeatureName
Genes (193): ACTR3 ADAM9 ADORA1 ALKBH5 APOBEC3F BST1 BST2 BTNL9 C1QA C1QBP C2 C3 C5 C6 CCL17 CCL2 CCL20 CCL28 CCL3 CCL4 CCL7 CCND3 CCR9 CCRL2 CD1E CD276 CD2AP CD300LB CD3G CD47 CD6 CD79B CD81 CD83 CD84 CD8B CEBPG CFD CFH CHUK CLEC4M COLEC11 COLEC12 CPLX2 CRP CSF1 CSF2 CSF3R CTNNBL1 CTSC CTSG CTSH CTSK CTSL CXCL11 CXCL13 CXCL14 CXCR3 CXCR6 CYBA DAO DOCK2 ELANE EZH2 FCER1A FCGR2A FCGR2B FCGR2C FCGR3B FGL2 FPR2 GBP4 GPR18 GPR32 GPS2 GRB2 HAND2 HCFC2 HCK HCLS1 HFE HMGB2 HSCB HYAL2 IDO2 IFI16 IFI27 IFIT5 IFNGR1 IL10 IL15 IL17A IL2RB IL31RA IL36R IL38 IL7 INHBA IREB2 IRF6 IRF7 ITGA3 ITGAD ITGAL ITGB1 JAM2 KCNJ8 KCNN4 LAG3 LCN2 LCP1 LGALS4 LGALS9 LILRA1 LILRA5 LILRA6 LILRB1 LILRB2 LILRB4 LIMK1 LSM14A LY75 LYL1 LYZ MADCAM1 MAP2K6 MAPT MCM3AP MORC3 MR1 MYB N4BP3 NCF1 NCK2 NDST2 NFKB2 NLRC3 NLRC4 NLRP2 NMBR NRARP NUP85 OPTN OTULIN PAFAH1B1 PARP1 PARP14 PDPN PLD2 PLXNA1 PRKCB PSMA1 PSMB10 PTPN22 PXDN RAB17 RABL3 RGCC RNASE4 SARM1 SASH3 SEC14L1 SELL SELP SEMA4A SH2B2 SLAMF7 SLC11A1 SLC15A2 SNAP23 SWAP70 TCF7 THEMIS THRA TIRAP TLR10 TLR4 TLR6 TLR7 TMEM33 TNFAIP1 TNFRSF17 TNFRSF1B TNFRSF4 TNFSF12 TNFSF13 TREM1 TYRO3 UBA5 VAMP7 VAV3 VCAM1 VPS26B

Column: Table1.xls-LASSO-Gene
Genes (9): CCL4 CCL7 GRB2 LGALS9 LSM14A OPTN PAFAH1B1 SASH3 TNFSF13

Column: Table1.xls-overlap_gene-GRB2
Genes (8): CCL4 CCL7 LGALS9 LSM14A OPTN PAFAH1B1 SASH3 TNFSF13

Column: Table4.xls-GSE57345-RF-Unnamed_0; Table4.xls-GSE57345-SVM-FeatureName; Table3.xls-GSE28829-RF-Unnamed_0; Table3.xls-GSE28829-SVM-FeatureName
Genes (29): C1QA C1QB C3 C3AR1 C5AR1 CCL3 CCL4 CCL5 CD163 CD2 CD48 CD53 CD68 CSF1R CYBB FCER1G FCGR3A HCK ICAM1 ITGB2 LAPTM5 LILRB2 MRC1 PECAM1 TLR2 TREM2 TYROBP VSIG4 VWF

Column: Table4.xls-GSE57345-LASSO-Gene
Genes (20): C1QA C3 C5AR1 CCL3 CCL4 CD163 CD2 CD48 CSF1R FCER1G FCGR3A HCK ICAM1 ITGB2 LAPTM5 MRC1 PECAM1 TYROBP VSIG4 VWF

Column: Table2.xls-randomForest-Unnamed_1; Table2.xls-SVM-FeatureName; Table2.xls-SVM-FeatureName_1
Genes (159): ADA ADORA2B ALOX5 APOBEC3G BST2 BTN3A3 C1QA C1QB C1QC C3 C3AR1 C5AR1 C7 CCL18 CCL20 CCL3 CCL4 CCL5 CCL8 CCR1 CD14 CD2 CD48 CD68 CD83 CD86 CD93 CFH CFHR2 CH25H CIITA CLEC5A CNPY3 COLEC12 CORO1A CR1 CRTAM CSF1R CSK CTSK CXCL12 CXCL14 CXCR4 CYBA CYBB DAPK1 DLL1 DYSF ELF4 F11R FCER1G FCGR3A FCGRT FGR FPR3 FYN GBP4 GBP5 GPR183 GPR65 GRB2 HAVCR2 HCK HCLS1 HIF1A ICAM1 IFI16 IFI30 IFI44L IFIT1 IFIT3 IFITM1 IL10RB IL12RB1 IL15RA IL17B IL1R1 IL2RG IL7R INPP5D IRF1 IRF8 ITGA4 ITGAL ITGAM ITGB2 ITK JAM2 JAM3 KCNQ1 LAIR1 LCP1 LILRA2 LILRB1 LILRB2 LILRB3 LILRB5 LYN MAFB MAP3K8 MARCO MCOLN1 MERTK MICB MPEG1 MRC1 MX1 MX2 MYD88 MYO1C NAGK NCKAP1L NFKBIA NLRC4 NLRC5 NLRP3 OAS1 OAS2 OAS3 OLR1 ORAI1 P2RX7 PAG1 PARP14 PARP9 PECAM1 PLD3 PRKCD PRKD2 PSMB8 PSMB9 PTPN6 PYCARD RAB20 RAPGEF4 RNASE2 RNASE6 TCIRG1 TGFBR3 THY1 TLR2 TLR7 TLR8 TMEM43 TNFAIP3 TNFRSF1B TNFSF10 TNFSF13B TREM1 TREM2 TRIM22 TYK2 TYROBP UBE2L6 UNG VAV1 VCAM1 VEGFA VSIG4

Column: Table2.xls-LASSO-Gene
Genes (20): CCL5 CD14 CD48 CTSK CXCL12 DYSF FCER1G GBP5 HIF1A IFI44L IFIT3 IFITM1 JAM3 KCNQ1 MCOLN1 NAGK OAS1 ORAI1 PRKCD VSIG4

Column: Table2.xls-overlap_gene-VSIG4
Genes (19): CCL5 CD14 CD48 CTSK CXCL12 DYSF FCER1G GBP5 HIF1A IFI44L IFIT3 IFITM1 JAM3 KCNQ1 MCOLN1 NAGK OAS1 ORAI1 PRKCD

Column: Table3.xls-GSE28829-LASSO-Gene
Genes (7): C3 C3AR1 CCL4 CD48 CD68 CYBB LILRB2
